Gene lists read by software from the paper's tables and supplementary files (Rummagene). Names were converted to human gene symbols, whatever the organism studied; row order is not kept.

Genes (10): ABCA4 FKTN ABCC8 CFTR FECH SPTA1 BRCA2 CEP290 GLA DYSF
Column: jcm-08-01959.nxml--Exemplary_Mutations
Caption: for clinical translation and commercial exploitation, with examples covering major organ systems shown in **Table 2**  Disease categories and exemplary mutations with high relative allele frequency, likely treatable by DARE-based gene therapyGeneSPTA1ABCC8CEP290ABCA4DYSFFKTNFECHCFTRGLABRCA2

Paper: PMC6912506
